Paper: PMC8311654
Source: Rummagene, which extracts columns of genes from supplementary tables. Genes are given as human symbols even where the study used another organism, and not in the table's order.

Column: v1.xml-Table_2-Genea
Genes (11): BRCA1, GLA, KCNQ1, LDLR, MLH1, MUTYH, MYBPC3, PKP2, RET, RYR1, SDHB
